Paper: PMC9706707 (part 14 of 20)
Source: Rummagene, which extracts columns of genes from supplementary tables. Genes are given as human symbols even where the study used another organism, and not in the table's order.

Column: mmc8.xlsx-Mouse-Unnamed_10
Genes (994): CASKIN2 LGR5 CHAC2 NOX4 P2RX2 KBTBD2 CRTC1 CCNL1 GPR149 CTBS KCTD17 GRHL1 ACSS1 MYO6 RASSF1 NR2F6 CCR10 SCPEP1 AOX1 GARS1 EPC1 U2SURP PDE5A STING1 PIERCE1 CPEB4 HEYL BBS9 GDAP1L1 PRDM13 SYNDIG1L SMURF1 S1PR3 PIAS1 CNOT7 CFAP144 A1CF SLC27A4 FLAD1 FAM180A AFG1L SLITRK3 RASGRP3 DNASE2B PDCL2 IFFO1 DCDC2 TLX1 MYF5 PTBP1 SLITRK6 CCDC172 YJU2 GAN ENDOG NECTIN1 COP1 NEXMIF RPE65 KCNN3 NAGA DRAM1 PDLIM4 ARFRP1 PRSS35 RND2 YOD1 MSTO1 SZRD1 DRG2 SLC26A8 PGAP2 ABHD12 PAK2 SLC16A12 SLC15A4 NPEPPS DOK5 CCDC85A INHBC TRAF1 YWHAB ENSA TIMELESS BFSP2 TATDN1 VAX1 ZC3H18 NSD3 UBFD1 TCF15 NIF3L1 USP34 TMX4 CDX4 TAF6 QRICH1 FRYL KCTD9 WDR81 HGD FAM124B ASH2L FTMT MLLT1 SATB1 BMP2 TRPS1 F11 MSL2 CUL5 BSX ALG12 C19orf44 CNTLN ARX SIPA1L2 YTHDF2 DNA2 BICC1 TBX22 UACA HIF1A DDOST C8orf34 WDR31 B3GNT9 SFRP5 VIPAS39 LHX1 UHMK1 GPS1 ARRDC4 LRRC52 AP1G1 PLK1 SGSM3 RRP7A ASS1 CD40 SWAP70 ACTN2 MRPL35 PTGER4 KIF9 HDGFL2 TMEM17 DUSP29 CLPX RNASE10 PTPRO WAS SPHKAP CPSF2 TRMT61A KLF7 VPS26B MYH15 STXBP5 IL22RA2 TEKT2 PCOLCE RBPJL FERD3L ZIC1 TBC1D25 ST6GAL2 GABRG1 LEPROTL1 HDAC7 LRRC43 PIP4P2 SBNO2 DMXL1 CIB1 ICOS ATF2 FEV GPR85 NR1D1 RTN4 GLRB RILPL1 MIB1 HOXB13 RFX3 INTS8 NOX3 BCL7B COLGALT1 MYOT GPR18 GMPPA PTN TULP1 HSPA13 TAOK1 TMTC3 MAPK8IP3 NIPSNAP1 PCDH10 GRIA1 TMEM174 MOB3A FAM81B CPSF7 SNAI1 SRM KBTBD12 DPAGT1 ZEB1 SLC4A9 ST6GALNAC5 TCF7 PRLH NFKB1 ARMC3 CD99L2 FBXO9 RTCA FKBP15 NFYC DRAP1 HIF1AN UBR1 CTNNA1 RTN1 CEPT1 CRELD1 PNKD NAALAD2 INHBA MMS22L RASGEF1A ENKUR SLC25A28 AKIRIN2 MITD1 TYRP1 SERINC4 PGD FAM20C MRPL34 RAB28 STAM2 DHX30 RPN2 OGFOD1 TNNI2 SLC68A1 RCC1 MARK3 BTBD9 LMO1 PCCA RNF44 ABCD2 UBL7 CAPSL TMED8 RDH10 ARSB INPP5D RBM26 OTUB1 SEMA3B CLN6 EVX2 KMT2E BIRC6 MCM3 EIF3F MTHFD1L VSIG10 ULK1 GOT2 PDHX SUGCT PIAS4 DNMT3A MCM4 NOL10 C1QL4 GINS2 TM4SF4 RAB7B RGS20 FOXP1 GPSM2 HAPLN2 TRPC7 FOXI1 KBTBD3 BRPF3 KCNB1 PTGS1 KLHL11 HERC4 FABP7 MMS19 ZBTB20 CFAP161 ZMYND10 NAA25 KIF1A NAXE KLHL1 SESN3 FAM167A NAB1 B4GALT1 TFAP2C CORIN SREK1IP1 NEDD9 CIMIP2A CRYBB2 UBE3C ASXL3 TNN LCP2 MMP2 LONRF1 EN2 TBX19 TANGO2 DCUN1D3 FNTA DRC7 SETD2 ITGB2 NAA10 NEIL3 PIAS2 SEZ6L DIP2C HOXB5 NKX2-5 TSPAN1 FEM1B PNPO ONECUT1 KCTD4 HELQ FABP6 CHRM2 ATP12A TXNDC15 NFKBIZ MEF2B SF3B3 GALNT13 C1QC RSPO2 SLMAP WNT2 THOC5 ZBTB46 GNA13 RBM22 SLC17A9 SSTR5 VPS50 DOLPP1 SIGIRR SLC16A8 RBMS1 SHOX2 GNB3 NCSTN CUX2 RPL11 MASP1 SLC19A1 WWC1 VWA3A ZDHHC23 ARG2 TCF12 AMDHD1 UNC13D TAF3 CTNNA3 NCAM1 BAHD1 DAAM1 FBXL5 PRR14L ITIH2 PEX2 ACVR2A GRB10 CARTPT ACOX1 ZBTB7A TFAP2A MYO1F ELMO2 MGAT5 TGFB2 HIPK1 MUSK CRYBA1 SMAD1 CLUH LMO2 PLEK NIPA2 GBX1 TGFB1 ASCC3 WDR72 HOXC9 NIT1 PAM C2CD5 MPP1 MTNR1A ZPR1 ZNF704 VPS37D AKAP8L SCAF11 SPNS3 PTPRE ASCC2 PHF12 PPM1D PIK3R1 UBAC1 UBLCP1 GCDH BRWD1 SAR1B NAF1 POU3F4 CRELD2 FGF8 DTWD2 LHX9 GDF10 H6PD MYCBP2 ZNF276 KPTN GPRC5B GLE1 SUMF1 LIG1 EIF1 HELLS PPIP5K2 LYPLA2 P2RY14 HCN2 RAI14 PPP2R2A DEF6 SCFD1 ALG8 LNX2 RAB8B LIPT2 EGR4 POU2F1 FRMD4A QSOX1 TPP1 DNAI1 SLC12A2 ATG9B ST3GAL1 KPNA6 WBP2 ARFGEF1 SP4 XYLT2 MTFR1 ODF1 UFD1 CCKAR LMBRD2 CCDC88C SRPK2 DRD3 SMARCA4 GLOD5 NDC1 TIMM50 ATP6V0D1 OAZ1 GAS2 IFT57 EYA2 HP1BP3 PLBD2 WRAP73 AKAP10 TBPL2 STX7 ZYX SYTL3 EIF3B TAAR2 SEC14L1 RD3L NR0B2 CYBC1 KDM4B SPAG6 UBASH3A HSD17B4 WIPI2 JCHAIN SAP30BP TRUB1 SLC45A3 IRF8 CCR4 GPA33 COQ5 ATG3 TOGARAM1 SPPL3 HMBOX1 SAE1 ASTN1 SS18 SNUPN PDE4D PTPN11 TRIM33 G6PC2 STUB1 BOLA1 GRPR RANGAP1 KLHDC1 MAFF IFT81 PDZRN4 RAB3C ALX3 TBC1D23 UTP20 THPO FASTK ELMOD1 IFT54 HIRA DIMT1 PLPBP LCLAT1 LIMK2 ZSWIM3 ASZ1 TMEM65 MB21D2 LGI1 EXOC6 IRAK2 CLOCK RMDN3 DLG1 KGD4 GRIK3 PLXNC1 KLHL5 COX4I1 HDGFL3 MAPK12 GRIA4 PHF21A PPARD C2orf42 ASB7 CA13 LUC7L MAPK8 UBXN10 MRPS22 PHF3 EIF2A SMCHD1 GATA6 RPUSD1 PTCD3 XXYLT1 PANX3 ACOT12 NCMAP ARL14 MLX FGF16 SNX8 LRRC47 WNT3A MAP3K3 GFI1B GPATCH2 NOTUM RARG GSG1 TRAPPC11 HPSE USP5 ATP7A USP21 XPNPEP2 SMG6 SNX11 HPS3 UBR5 IKZF1 DAB1 BCL11B NUDT1 GPSM1 TBC1D9 OR51E2 FGR SLC39A12 KATNB1 BMP10 MGAT4A MCRIP1 EEA1 HJV F9 KCNJ8 LRIT2 KERA SEC24B GET1 FIRRM TGFBRAP1 KIF6 SQLE ITGB8 SYT7 FGF9 RILPL2 KTN1 STRIP1 UBE2J2 COG4 EIF4EBP1 HOXD10 TMEM132A FZD2 CDC20B CFAP58 CALCR TMEM59L SLCO2A1 AGAP1 FUCA1 ZC3H12C RUVBL2 DYNLRB2 CLRN2 TMEM268 DTNA MCRS1 ZMIZ1 ZDHHC17 SEPSECS C1QB GSX2 VPS36 MBD4 NR4A3 MOGS ANKRD49 CSDC2 UFL1 ANTXR2 PLS1 ADRA1B CFAP97D1 TDRD3 CAP2 RELCH NUP35 NHEJ1 PWWP2A SCARB1 SLC7A10 IDUA ERAL1 BLOC1S6 RGN TCEANC2 QSER1 MSL1 NCDN KRT12 SLC5A11 GADL1 IBTK SH3BGRL2 SELENOI CLIP1 SPRYD3 ANKRD52 SMG7 SEMA4G KCTD20 NABP2 CPT1A ITPR1 HOXD12 MITF D2HGDH METTL5 PPP1R42 ZFAND3 HAPSTR1 NACC2 DOHH ALKBH5 PMVK FKBP1B POLR2H CEP250 RASA2 SNAP47 RALGAPB USP6NL CAPN8 PINX1 SLC25A20 SCAF4 RTRAF QPCT ADCY2 STARD3 PMS1 CFAP100 HAND1 SMARCC2 DLGAP4 ARRDC1 CACUL1 SARAF HECA SCG3 ECRG4 PEF1 TBCCD1 AIMP2 TCF3 DOLK MRPS10 RPS6KL1 MED24 NIPAL3 PROK1 PDE12 ARF6 WDSUB1 MED12 DCP1A PTPN4 EFR3B NCKAP1 SLC25A15 TM9SF2 NIT2 NHLRC2 EEF1A2 CTSH PPIB PRDX4 APOOL SLC38A8 PRDX3 TRPM3 TLX3 NIBAN2 MED13 RTKN2 MAPKAP1 LMF2 TTBK2 PCK1 FOXRED1 DMBX1 RIC8B NFKB2 POLR1E TBX5 RUNDC1 DDAH1 MAD2L1BP PATL1 MRPL27 DBNDD2 DNAJB5 RAC3 PNPLA6 ARAP3 SMARCAD1 DMTN HHLA1 LIX1 CSF1R NPVF OVOL1 TRPC4 BAZ2B KIFC3 ECSIT ASF1A PCARE C1QTNF2 DCAF1 CSDE1 SNAPC4 DTNBP1 AKTIP PSEN1 HELT SLC16A4 CMIP SPP1 UGGT1 CIDEC EXO1 KARS1 HYAL2 TRPC3 TVP23A HNRNPA0 PEX6 ATAD2B HCLS1 NGLY1 DYRK2 PRR16 SIX3 SLC2A6 NMRAL1 CTTNBP2NL ABCB11 BTRC CACNA1D ATOH7 GORAB PALS1 RGS14 OARD1 DENND2A CDC73 CFTR CDK5R1 CNTN6 KLHL30 PRR11 TBC1D16 ZBTB7C P4HB THOC1 NEK1 EFNB2 MASTL XPNPEP3 TRAPPC4 PEX11G CLDN14 KANSL1L POLR2F TMEM129 MGA PEX16 PCYT1B PPP1R9A CTSC HOXD13 NCOA2 HOXC13 PGAP1 SERTAD4 CDK15 CLCN6 ACOT8 GTF3C3 VPS13D TNKS OIT3 BLNK RNGTT EVX1 PRKCB PMPCB EXOG PRRC2B KCNIP1 SRMS MATN2 PTGES IP6K2 COQ9 ENTPD7 LMOD2 U2AF2 PITPNB CBX4 MALSU1 LHX8 MADD PDGFB RANBP3L MRPL51 IL6ST TECRL SUV39H2 DNAJC22 MSS51 DNAL4 SLC24A2 CPLX4 AK7 DEPDC1B CDH18 UBE2Z GTPBP1 ERC2 CLCA2 LGALS8 RELL1 MSANTD1 MTURN OTOF WNT7A GRM4 TXNRD1 C2orf76 SEC23A CYBA PLEKHF1 MC2R TRABD CLEC3B PSMD3 ALAS1 TKFC SLC25A14 DBX1 FARSA ALX4 SPI1 KRT80 CLCN1 FITM2 CPA1 DHX29 AFF4 MSMP MCEE LGALS3 IL1RAP ERLEC1 LPIN2 VGLL4 CGA FURIN E4F1 TMEM33 PECAM1 ANAPC7 PHYHIPL PRKAB1 NAPA STK40 UTP23 EVI5 BARX2 ZBTB17 EDC4 C18orf63 ZC2HC1B DHDDS TPD52L2 AREL1 TPPP3 DMRTA2 CFAP77 TMEM50B PPP1R3C ERP44 PCP4 PLCB2 ATG16L1

Column: mmc8.xlsx-Pig-Human-Pig_transcriptionally_conserved_gene_set_in_each_tissue
Genes (996): CAP2 GPR26 CREB3 TRIM9 EGFR VGLL3 NTMT1 ZFYVE26 SLC35B4 PRDM14 MEAF6 ASH2L PSMC2 NDUFAF7 PLPPR1 EPB41L4A FABP1 SOSTDC1 SAMM50 ADD2 GORASP2 COLEC12 TP63 DMRT3 P2RX6 NFIA EVX2 BIN1 VANGL1 HAT1 NLRX1 ALDH1A3 SLC37A4 IFNE TRAPPC11 SACM1L THOC3 EGFLAM FEN1 UBE2Z TLN2 ATG12 NCF1 VAX1 TBC1D20 NUDT21 CUTC CFAP58 GSK3B SLC4A5 C22orf23 NMBR CXCL14 VGLL2 NRSN1 VPS36 RFC4 RANBP1 OTC SCFD2 CDPF1 GLT8D1 TPPP2 MED13L HOXC11 AXIN2 CLEC1B NUMA1 VIM IL6R ATRN SPRING1 CRYL1 SENP5 GATA5 KANK4 BPIFB6 DIS3L2 PDZD8 WDSUB1 DMBX1 PIKFYVE SNX25 GALNT10 LRRTM4 GJD2 RPAP1 FAR1 PSMD12 MAP3K8 TP53BP1 PCCB PCK1 HSPB8 NID1 LEPROTL1 ALX1 CLEC16A CMKLR1 TAF8 HAND2 TMPRSS13 THBS1 KCNK3 RAMP3 TEKT1 SLC10A2 PAK1IP1 HAPLN1 CHAT GAREM2 ATF3 FHL3 IRX4 SEC22B SLC6A5 SLC26A8 STAU1 ANTXR1 C8A GPI CCDC172 PHYHIPL SH2D3C ERC2 AGO4 C5orf15 SLITRK1 SLC4A8 MVB12B HPSE ST8SIA2 RFX6 PRPF4 TMEM135 LONRF1 ECEL1 NPS ATP2B1 LMX1A GTPBP4 GLMN STMN2 CDKN2AIP NUP214 C5orf22 TTC1 SLC9A2 PCSK1 COP1 ASIC5 ZIC3 LMBR1 IQCH SCYL3 SIPA1L1 GPR139 CERS6 TMEM161B ETV3 KLHL26 ELK3 SLC61A1 NDUFS1 NBR1 ITGB1BP1 GPSM1 ETV5 GMDS KLF3 DAPP1 RPRD1B TAF4 MICALL1 INTS14 UTP23 ST18 MSMP ATPSCKMT PAX1 CNOT7 ACBD6 PLA2G12B ADAM17 PRKAR1A NTF3 FSHR DYRK1A PPP6C NDC1 SFXN1 JAK1 ZNF385C ANKRD40 RSPO1 TRIP12 RPP38 GCM2 DENND4C TIMM10 TFEC PTPRU HIBCH NSD3 DPP6 SENP6 KCNA10 HAO1 MTIF2 ZMYND12 IGF2BP2 TMEM140 FLT1 TSN RCC1 PRKCE LAMTOR2 TMEM240 EXOC8 SEL1L KLHDC10 ISM1 AQP4 SLC24A3 SLC7A14 IGSF21 GABRA5 TMEM72 RAI14 NPRL3 ZBTB33 LAPTM5 MTURN HOXD8 LRRC75A TLX3 SLC6A7 SYT4 CNGA2 TM2D1 P4HA2 LAMC1 PDHX IP6K1 LUM SGF29 NPY1R KCNJ3 NCAM2 TRPM3 ATG7 FEZF1 EIF3E MTRR KCNV1 SLC25A17 ROGDI DCAF7 ARFGAP3 UTP4 SLC26A2 MAF MYF6 RAB11FIP2 CACUL1 TSPO CALB2 ADCY5 OPN4 RTF1 BARX1 ARL4A DQX1 KIRREL3 SLC30A2 CCDC126 PACC1 ONECUT1 EYA2 SLC13A3 TMEFF2 RAB35 P2RX2 TENT5D FTMT TEAD3 FASTKD1 UBAC2 ANKRD13A SEC61A1 CNOT6 TBX22 PRDX3 TTC39A TAB2 EP300 TRANK1 MED12 EXOC1L CLEC3B BRD7 CRLF1 SRP72 SEMA3F MDH2 IPO5 HERPUD2 CCDC28A COL5A1 CDK12 ITGA3 ADORA2B ZNF367 IREB2 CPLX2 MCMBP RUNX1T1 LZIC HK3 PNRC1 SPEN MTX2 ATRIP LRRC52 UNC5A CAMK2B MEOX2 POU3F4 CARTPT CBFB BTK SUGT1 LIPA NOX3 HCN1 UQCRQ CNTN6 VSTM2A FBXL4 ZDHHC5 AZIN1 TIA1 TRRAP PNLDC1 SNAP25 NIPA1 VIP AP2A2 ERP44 CASP9 TMEM42 RARS1 ELP6 RASSF1 ISL1 ADRA1D PTCHD1 GRK5 TIMELESS ASS1 DCN TBC1D31 MC4R LRRC34 TFAP2B CCDC127 ABCA1 FSTL5 GRIK3 CRX SPHKAP CARF RAB3B KLRG2 MEPCE EPCAM BIN3 KCNK1 USP38 CGRRF1 CHST7 TLN1 UPF1 EN2 CDKL5 TTLL1 IGF1 FEZF2 SRP68 PNPLA8 GSC CHPF CEP85L LRRN3 CCND3 RPE65 PLLP G6PC2 SPATA2 STAMBPL1 YJU2 BRINP3 ZFHX3 CALCR SLITRK3 MEX3B MYF5 ASB14 CFTR SEPHS1 GABRA2 FNBP1 RBM15 ROMO1 FAM81A AREL1 PDE1A NFASC SZRD1 EEFSEC AGTR2 GABRA3 GDF10 CRH BACE1 RANBP9 PDCL2 HMGCLL1 GFRAL DAPK2 FCRLA ZNF207 FAM163B FBXO42 P2RX7 WBP2 SLC17A6 NFYC PMP2 GALNT16 BTD USP10 NSUN6 ESM1 NPY2R NRG2 LGI1 PRP4K GCNT7 FAP YIPF1 NTHL1 SLC7A2 MC2R ARID1B UHMK1 PDE1C ASB18 CNTN2 KLF12 OXCT1 SMYD1 GRIA1 MLLT3 KBTBD12 TMEM245 MAP3K5 NOS1 RBPJL LMAN1 MFN1 NOL4 HOXD13 PHLDB1 RNF115 ZC4H2 CSMD3 RNF139 NRBF2 AP1G1 MMAA CDC20B HDAC1 DLX5 SLC66A1 EPC2 MMP15 SAMD5 STX6 FRY CD34 ARHGEF12 DCAF12 TEAD1 GPAT4 DOK4 DCAF13 SPINK6 RFTN2 SV2A HSDL1 NCOR2 PTBP1 NR0B1 MTNR1A ACTN1 MAL2 ADNP2 RRBP1 CDH18 PROM1 AGO2 TMEM174 KCNK16 TAOK1 CISD2 HSD17B2 MIDEAS CCDC71 DDIT4 CHRM3 CFL2 DMRT1 ALG5 BSND AFF1 APOBEC4 EFNB2 SPATA17 LNPK CEPT1 SLC24A2 GLRX5 TBX3 INHBC TTPAL SIRAL1 GAD2 CDH11 KAT6B CNIH4 USP31 PRKAB1 KBTBD13 APOD IGFBP5 NUDT1 FOXJ2 APPL2 CER1 FRMD4B SVIL GKN2 SNRNP40 DYNC1H1 TMEM207 SST DSTYK NHSL3 DAGLB IL12B SF3B3 CLPS CCDC61 STRN GXYLT1 TTLL7 NPEPPS NXPH1 ISOC1 BARHL2 MYOC RGL1 PPP1R9B ST3GAL2 ABL2 PDZK1 NKX1-2 BCL2L15 CREBL2 RPUSD1 CDC73 GRM1 TIAM2 UTP25 CCDC149 SCN10A ATG2B SPOPL ODF1 CACNG2 RBM26 ALG8 CFAP97D1 CREBRF EIF2S1 RNF20 ADGRB3 FEV NECAB3 TPRKB MSX1 RGS13 ZNF711 ANKIB1 OSBPL8 A1CF ANKRD28 SPATA7 CREG1 CCT5 PCNX4 POLR2D COG2 PRR5 NXPH2 RPP30 NEK4 UNC5D HABP4 MICU2 ADCY7 LRRC58 PAQR8 MED9 SACK1F TMEM132A MRPL47 MYO1A CDC50A SIM1 PPM1K NDST4 ADRA1A TANGO6 OPN5 DAD1 FGL1 FNDC3B FEM1B PPL DTX4 TMEM179 ANKS4B ASZ1 SFRP5 DBI SLC7A5 NARS1 GALR1 TANC2 TMEM38B SBF2 ILF2 FETUB WDR77 ARHGAP25 IL9 SYNPR RUBCN BPNT2 SPP2 PDGFRA METTL18 MTA2 RNF123 COQ5 RLIM HELT LOXL4 ZFAT TMEM120B SRPK2 ATP13A3 FDX1 NSMCE2 IARS2 SLAIN2 KHDRBS3 DSP SMG7 HOXD3 SLC39A12 FARSA SDAD1 NDEL1 KCNF1 ZNF423 CDH10 NAPA F2RL2 SLCO1C1 PAQR3 DUSP26 MAN1A1 VPS35 SLC9A3 NADK2 DHRS7C PCM1 TSPAN10 CACNG4 HOXD12 VAMP7 SPDYA SLC6A2 KCTD9 VPS26A SCLT1 PPP1R13B PPP1R10 CLRN2 SHOX2 GRB10 PMEPA1 ABCD3 RXRG SERINC5 MKKS MRPL40 PARP8 CCSER2 SIGMAR1 CACNA1E ACTL6A DLL4 HOXC13 KCNJ5 SYTL3 RORC HEY2 MRPL35 YBX1 KCNH5 NPY5R TFF2 NEMP1 ACSL5 MICU3 ATP6V0A4 SYCN WT1 ZC3HC1 COG7 KCTD20 HTRA3 PMCH MCAT MXD1 MTARC2 DNAJC3 CBLN1 ATOSA CNTN5 UGCG NEUROD6 LACTBL1 HOXC12 SMTN FBP1 HNF4G PDE3B SNX2 RAD23A EML1 CHIC1 KLF5 NUP205 DARS2 S1PR4 TCAIM PAX3 BAG2 C1QL2 DIP2B MCU GABRA4 NHSL1 ENG CNOT10 ZNF777 NKX2-1 GNAO1 TAL1 SMC1B TFCP2 ZBTB26 PCGF5 LHX8 SRD5A2 EPYC PYM1 SEPTIN10 CACNG3 MRPL19 MLXIPL TRAPPC2L SEPTIN7 SSR2 DPYSL5 SHF KERA PSMD1 SOX14 HCCS NEK6 PRLH C2CD4C IDH1 NBAS SLC43A3 SESN1 MAT1A ITGBL1 AHSG ABCG1 SLIT3 ALDH6A1 WEE1 CADM1 GABRG1 TNFRSF13C CASP8AP2 ZDHHC20 PRELP ANO3 INSIG1 GPR50 RGS19 CHGB CLSTN2 TMC5 MYMK ATP6V1A BACH1 ASB7 CBLN4 C19orf44 LECT2 NPNT ATP9A TRMT9B XYLT1 TKFC LHX5 PHB1 OPRM1 SLC18A3 RUVBL2 TRAFD1 HSD11B2 USP3 SLC34A1 ZDHHC13 GGT5 TRHR PMP22 SOCS7 RBM5 ZIC1 PLPPR3 PPIP5K2 PROSER1 DOCK4 MRPL24 EIF3A GHRHR GTF3C3 VTI1B ZBTB18 NTS AICDA ATAD3A MIP TAAR2 POMT2 CLRN1 MATCAP2 ASB10 NDUFB3 PLCZ1 TRAF3 SOST CAMKK1 HHLA1 NOX4 MBOAT4 PFDN1 CNTN1 BNIP3 OSBP DR1 NDUFS5 CCDC93 CDH7 CHERP HPGDS SOBP GCG GDF2 ATP1A1 SMARCA2 RBFOX1 PEF1 GNPDA1 PTP4A2 SCAP THSD4 GRIA2 MRS2 THRB RWDD4 OTX2 CIMIP1 NDUFS4 CHRM2 APBB1IP CPSF2 TXNRD1 SLC4A1 CASR C2orf42 HNRNPU ACOX1 RUVBL1 SRGAP1 SLC5A7 OSTF1 ATXN7 LPO PIP4K2A HMOX2 SPRY1 GJA1 HECA PDIA3 KLHL1 IGFBP1 KCNH7 YTHDC1 TMEM9B SLC5A8 GAS6 CEL GRK6 ABCC9 HEATR6 SSTR1 RABL3 SELENOT UFL1 WDR75 MAP1A PTPN12 LPIN1 NPVF MRAS DOT1L EMILIN3 CCNG2 TMEM51 TINAG NME4 ARRDC3 ATR GIP PRPF39 KCNA4 FERD3L MYLK2 ABCA4 BAZ2B SALL1 SIX6 TMEM192 DYNC1I2 MYO6 ADAM9 AFF2 SMIM5 SF3B1 WDR89 VSTM4 SPO11 MTMR14 RGN GNA13 GDA SMPD1 FSCN2 SLC35D3 TRIP4 TECRL ABCC8 KIF3A PLCG2

Column: mmc8.xlsx-Pig-Unnamed_1
Genes (997): MRPL54 ILDR1 CLCA2 DFFB GOSR1 POFUT1 OR51E2 ROR1 ELOVL5 HJV DPF1 DMRT1 ASB4 NKX2-1 KCNA10 MAEA HOXC12 ATP1B4 SRP72 NTN3 MRPS10 NMUR2 DENND6B ACTC1 ZBTB47 PHF6 ACVR2A C18orf63 ZNF341 TCF15 CAND1 L3MBTL3 CNR1 ARV1 SLC34A2 SERPINB8 HID1 CLDN3 FRMD5 GEMIN8 ASIC5 WNT3A KDM4B TRAPPC11 MC4R PACC1 MAPKAP1 ALG5 MBLAC2 CNTN5 SYCN EOGT OTX2 NPY2R AARS2 DDIT4 FAM184A LRRC3B BAMBI MYH7B CCDC181 R3HDML PCSK1 HOXD12 PRR14L CARHSP1 CHODL PPL TSGA10 NUBP2 MSGN1 TM9SF3 COG7 SGCA ATP10B OVOL1 CEP89 NFASC MRS2 NCOA7 SCRG1 PPP2R5D SIL1 WDR72 RBL1 RTKN2 OTC CARTPT CEP162 REN VCAN ANKS3 TMEM204 HTR2C PSME3 SLC13A2 ANKS4B CDH20 FETUB SPP2 EPS8L3 ADGRB2 SMPX LRCH3 DLX2 LHX8 S1PR3 HGS ZNFX1 ERCC6L SRC TRMT11 SOST GLDN BTK COMMD5 FTO PPIB LEPROTL1 CISH EIF2B5 FTMT TFAP2D PPP1R1C NT5DC1 PDK4 GPR139 NEUROD6 UBE4B RPRD2 NTHL1 BRF2 EXOC1L FIGN ABRACL EIF3F TMEM39B GPR155 ORC5 APOA4 CAST SPTLC1 SURF6 CCRL2 CLRN2 DYRK2 LGI1 SRGAP3 SART3 ABCA4 P2RX6 CRYBA1 F3 TCAIM PRDM16 WASF2 MINDY1 PAX3 LRIT1 LRRK2 NOL7 CRAMP1 TRAPPC4 XPO6 HS3ST2 FAM162A ACAA2 DENND5A FBLN5 SMARCAL1 TBCCD1 EFEMP1 PHACTR2 ABHD8 ENTREP2 CPLX4 RFX7 SGK1 ACSS1 PMP2 ZNF536 PUM2 MEF2B ADGRD1 NOL4 KCNJ8 GDF11 SYNDIG1 RPA1 GABRA6 FNDC4 AFG2A PLA2G2E RAB40C CPLANE2 INSRR HNF1B DYNC1LI1 CHIC2 ATXN7L1 WNK1 TENT5D ELFN2 FASTKD3 NAA60 BABAM2 OTOP3 ARFGEF2 NOS1AP VIL1 GMFB CAPSL LONP2 CAP2 SDSL CHRM2 PIK3C2A SMARCA5 MARS2 VPS37A MAST4 FKBP5 FRK LIPH MAP2 DPYSL5 PECAM1 RIOX1 LYPLAL1 ATPAF2 BUD13 RELA TAC1 VTI1B HEATR5B ATRIP DOK4 ABCG1 DIS3L2 RETREG1 CHRNB3 CRMP1 DNAJC24 AOX1 DERL1 CPLX3 RACGAP1 ACAT1 FEZF1 CISD2 FEZF2 AGTR2 NUMA1 CLSTN1 SLC6A5 KBTBD13 ACTN2 HHLA1 CAMSAP1 P2RX4 METTL8 SLC25A48 GPR50 KPNA4 RNF34 LAS1L OPRM1 TRAF7 SLC2A2 KCNAB1 TUBGCP2 GPR149 NOA1 DISP3 SLITRK6 SIM1 TRPC7 MEPE FKBP1B DPYSL4 PPP1R9A SEMA4B TSPAN1 DRD5 SPACA9 GPX7 PRLH CNIH3 GRPR SRL CLDN16 ZNF143 SNAP47 MTFR1L GCNT2 EBNA1BP2 NRBP1 MLX ERLIN2 GAS2L3 RAD54L STK11 NAXE PDPR RBMS2 PRKAB2 C21orf91 KANK1 NAV2 AMZ1 SNAP91 ACBD3 WFIKKN2 INA CHST12 FSHR PARVB RO60 URM1 KRT23 GFUS LRIG2 MGAT4C IFT88 NXPH1 ERO1A IMPG1 DOP1A MDGA1 SLC29A4 CLRN1 SHISAL1 KLHL21 AFDN NOX3 CYP26C1 DNAJB12 FCRLB COL9A1 DNAJC3 UQCRQ MAPK9 KSR2 EPYC UBLCP1 PIK3C3 FNDC3A SLC10A2 HOXB13 CNEP1R1 CAND2 PRPF4 CAMKV IGFALS PGPEP1 CPXM2 TRAFD1 GNAO1 PNKD PSMC3 GNAT2 ACKR4 CLASP1 TINAG POLR3B SNTN MAP3K14 HMGXB3 SLC17A6 GATAD2B HLA-DMA OTX1 DPY19L3 ZC3H6 PRDM13 GFM1 TRIM35 MTNR1A TKFC NAA35 LRFN2 TMEM237 DRD2 KERA TEX12 GPT2 GUCY1A2 BRINP1 ACSM5 LEMD2 TBX22 GFOD2 GRHPR SRBD1 GATA6 TMEM245 PLCD3 CEP128 SPINK6 EPHA8 PPP1R3A MYOZ1 SNX25 ADCY5 PLA2G12B SREK1IP1 MKRN2OS PRRC2B LHX1 GCDH TMED3 NCALD C12orf43 POLR2F VPS37C NUP214 ATP11A TMEM179 KCNA4 PCCB MAB21L3 GRN LMNB2 NUP188 C2CD5 CCK RCN2 MCAT CLDN14 MRPL9 RNF20 F9 MTM1 LRRTM1 BMERB1 CCDC61 ZBTB46 FBN2 CBLN2 KCNK15 LAP3 KIDINS220 MAPRE2 MANBA D2HGDH BORA DCAF12 GTF2H3 TNKS CACNG4 ANGEL1 DDX41 SLC52A3 MTSS1 DLL4 COMMD3 AQP2 SLITRK3 CBX5 CTXN2 TRIM45 PLK1 UBA5 DDOST PYM1 SMAD1 USP46 LHX6 PMVK COXFA4L3 WNT16 SFRP5 MFN1 SCTR DHRS7C PDP1 LACTBL1 VIT ITIH2 RAD52 ZDHHC23 VCL CCDC149 NTPCR PRDM1 UPRT GAPVD1 KLHL1 IMP4 PSMA3 RNASEH2A LAMA3 CHST7 NFIX MGA BMF COP1 TNNI1 TNPO1 CFTR PLCZ1 PCSK7 GPAM ARID1B GDF2 CDX4 PLD1 APOH CAVIN4 ZNF618 SOX14 PTPRZ1 OPN5 SEC14L1 PPP1R8 C15orf61 NKX1-2 IL21R OAZ1 SLC22A7 RPS6KA6 PPP4R1 CNR2 CDS2 SLC3A1 CCDC91 GTPBP8 DYNLL2 ANKRD27 TRPM3 G6PC1 COPS4 SSTR5 TFAP4 P2RX2 HSPH1 TPD52L1 SLC18A2 ZNF827 TMEM266 AGO1 CWF19L2 HERC4 FBXO11 GLRB SUV39H1 USP6NL KHDRBS3 SNAI1 ST6GALNAC5 GXYLT1 C8A ZIC3 TPPP2 ATP2B1 PAFAH1B2 ELOF1 SAP30 EIF2B3 TFAP2C CA10 SNCG FAM131B CAPN8 MARCKSL1 SNX13 CYB561D2 FERD3L EED OTUD6B RCC1L SMOX CSMD3 ADRA1B CIAO1 POLR1C SPAG9 THSD1 ECEL1 MYD88 IL9 SLAIN2 GFAP GLRA1 IYD CCDC134 KCNIP4 BARHL2 MGAT1 CNDP1 NTNG1 BMP15 ZRANB1 JAKMIP1 MRPL48 MAPDA UBL7 IL6 CLIP1 ABCC5 CZIB SMG6 POLR2E BBOX1 IGF1R FYN LRRTM2 ATP9B LMX1B PLEKHA2 GUCA2B ZNF598 PLCXD3 FAM219B GRM1 UNC5D KLB METTL13 CKAP5 CANT1 LHPP OSCP1 ASB10 CHCHD1 CNTN6 BLTP2 RGS21 NAA15 PRPF19 NUDT5 A4GNT PGS1 UBAC1 EIF3L CRYBB3 RIPK4 SLC25A3 SCRN3 SPAST XKR9 BNC1 RPS6KA2 PLK2 SLC5A12 ASPHD2 VPS54 PTH FABP2 SLC37A4 POU2F3 CCDC32 OLFM2 CACNA1D NAPA IL1RAP KRT20 SLITRK1 CTSO MAPK6 MC2R ALX4 KLRG2 NTRK1 RPN2 MID1IP1 FAM135B BRI3 DPP8 CACNG3 TMEM174 FOCAD PSMD5 CEP55 CHRDL1 SUPT6H HERPUD2 MNAT1 CRISPLD2 GAS2 GLRA3 STOML1 IFNGR2 PPP1R21 RNF180 VAX1 MOGS TRIP11 AGA SNRNP35 FILIP1 C6 CBX2 C3orf38 DUSP29 PSMC2 EBF4 EIF4H IKBKB PLXDC1 CRB2 MRPL3 FAAP100 IDH2 FHL5 BPIFB6 LUZP1 ADGRG2 RAB29 RBPJL CLEC3A HSPA13 VEGFD TCP11L2 CREG1 TMEM207 AP4S1 NRSN1 TSEN2 YEATS2 RRM1 VSTM2A KCNH6 ATG5 BCKDHB NEXMIF GMPPA EXOC3 PLAA HSD17B3 IRF7 GALNT18 DCUN1D5 FNBP1 GAS7 MACF1 MSTN KLHDC4 ARL6IP5 SERBP1 RCC2 TPPP3 CCNK ZER1 OTOP1 LIN54 NEUROD4 MDFIC2 SVOP COPB1 SH3BGRL2 TMEM259 ACVR2B RERGL HAPLN2 ATP2A2 LHFPL4 JADE2 SUOX MYBL1 TMEM100 POLR1E CRYBA2 TFF2 LIAS GJA10 KCNRG ADAMTS10 PIRT ST3GAL6 SLC35D3 ARL3 FAM53B ACE2 FNIP1 DNAJC22 RECK SPATA4 MYF6 FAM13B TMEM114 IL1RAPL2 ASZ1 MYOZ2 ELOVL2 PIWIL1 NUDT12 AGK MSMP CLIC4 PRPF8 DPP9 HEMK2 ZHX2 BRINP3 LDLRAD1 FCRLA AMDHD1 SS18 AEBP2 CNGA1 RIMBP2 CBX8 CRX NPS VSX1 CYTH3 WNT11 MATN2 STK25 PLSCR5 KATNA1 FBXO8 GARRE1 SNCB KCNJ3 KLF8 PALS1 U2AF2 RBBP5 C2orf76 NBEA SMARCC1 ASTN2 DTNA GFRAL ADH5 TMCC1 NPY5R CLVS1 ZBTB8A POC1B NR2C2AP FBXO38 TBX5 AFMID RHBDL3 GRK5 GIP CCDC148 FABP1 BSX ZDHHC20 METTL23 PRDM11 SWAP70 TNIP1 CIMIP1 SKIL RPGRIP1L ALKBH4 GRIA2 PIGW GNPAT ST3GAL2 IRS4 EVX1 DNAAF9 PSMB3 PPP2R5E NR0B2 LRRC52 NKD1 DMRT3 CNGA2 ADNP ASB18 ORC3 VAMP4 STK39 VIRMA PCYT1B FUT9 SIRT6 EVX2 ERLEC1 MSRB1 SPATA16 DUSP4 TRPC1 MT-ND5 NFYC PBRM1 TNRC6B UBE3A RC3H2 PUS1 HIBCH DBX2 BZW1 SCNN1G RNASE12 LMO1 ODF1 LMBRD1 USH1G SCYL2 PHF5A SLC24A2 TTC1 ZIC1 CPB2 KREMEN1 PLIN1 PIERCE1 OPN4 DMRTA2 AMIGO2 GSTT4 PDZRN4 PRPSAP1 ATP13A3 PUS10 AIMP2 BCAS3 RASSF6 OVOL2 BTBD3 TTC3 INHBC RS1 APBB1 TWNK ITPA NOL11 CMTR2 TAAR2 FST CCR6 MARVELD2 CNMD CREB3L2 CACNG2 OSBP NOL10 MYOG ZPLD1 STX7 RBM45 SAR1B NR2F1 RPE65 MAPKBP1 MT4 DNAJC1 SCN8A LZTS2 MTMR1 PUSL1 APIP RGR NGFR GBF1 CFAP221 ARHGAP42 CLEC3B SPO11 MARK2 RECQL5 TNMD RANBP3L CCS LMX1A KLHL26 LECT2 LGALS8 SHISA2 GABRG1 XYLB FGFR1 CALB1 RAB3GAP1 PAH SLC17A9 CASP3 DPH1 CORO1C KCNJ6 UTP4 ERGIC1 LRFN5 VWC2L TAF3 FAM161B LMCD1 NKX2-5 TRMT2A CASD1 GPR26 MRPL50 RASSF7 PEX5 POU3F4 TICRR BICDL1 NMBR CCDC6 DHRS3

Column: mmc8.xlsx-Pig-Unnamed_2
Genes (995): RASSF10 CACNA1D NCSTN TIMM21 EIF2AK1 GEMIN6 KCNV1 EPYC CDKN2AIP LECT2 RSPO3 HAND2 EPHA7 MRPL45 TMEM114 LRRC52 TTYH3 EPS8L3 NXPH3 CD164 ZBTB43 TMEM198 BSX CLCN6 PPM1E USP38 EPS15 FAM222B HELT CFAP144 METTL21A KIRREL1 HCN1 RSPO1 NUP214 ATP12A ASTN1 HOXC12 KLHDC8A EIF4E B3GALNT2 CERK CCNO ZIC1 STRN AGK RAB17 ARHGAP28 GLP2R ATP6V0B TRIP11 MEAF6 CAMK4 SLC6A5 ALX1 MCAT DRAP1 PRDM14 DGKD BLOC1S6 CRX AHSG TMEM179 TSLIG2 KCNK3 NPM3 CLGN NOXO1 DHX8 TMEM86A SSTR1 TTC13 ELOVL2 MET NAMPT FAM163B BARX2 FAM120A ITGA2 FDXACB1 KCTD16 EIF4B WT1 PPP1R3A SHE MVB12B FEZF1 ANGPTL2 MAP4K4 MTMR9 CALB2 GALNT16 DUSP26 MARVELD2 C1orf52 WNT7B CACNG7 ADCY2 SLC39A13 ODAD2 GSTM3 ADRA1A DNMT3A MITF GC MDH2 AMPD2 NMUR2 FGL1 KCNJ13 CNGA2 GNPTAB HK3 BRINP2 HMGCLL1 TERF2IP SMPX RNF4 FEZF2 GABRG1 CCDC172 CROT DYNC1H1 TAF8 ANKS3 ASB10 PLPP4 RAPGEF5 EPHA8 THPO PLEKHG1 PDE3B PDE10A RAB31 SCGN VIM ZNF644 QNG1 ITGA4 FMOD DAG1 TMEM100 MAP3K8 DYNC1LI1 LMX1A PMPCB ISLR ODF1 GTPBP1 C6 ANTXR1 CLCA2 CACNG3 SAE1 HAPLN1 ATE1 TFF2 GRK2 POLDIP2 MYLK2 DHRS7C ELAVL2 FGF8 PPP1CA DOP1A F13B DOK2 NLGN3 INPP5D CHRNA9 SOX17 FNDC3A OPRL1 CHMP2B ALG14 TM4SF4 MGAT4D HTR2C TOMM40L CAPRIN1 TSPAN9 ZPLD1 PRIM2 RTTN GRIA1 PCYOX1L ZNF319 LETMD1 SIX2 ITGAV DNAI1 SRFBP1 CDH18 FANCI MSMP RPA1 USP31 TRMT13 KIDINS220 FOXG1 PRRG4 LGI3 KCNJ6 EVX2 NTF3 COL14A1 PDGFRL SLC25A12 HOXD8 CIAO2B SYT10 TCF12 DUSP29 TOX3 LRIT2 ATP9B MLST8 DPT BNC1 SLC12A5 SLC2A2 LACTBL1 CSRP3 OSBPL2 B4GALT6 IGSF3 NKX2-2 NCOA1 SMOC2 HOXC10 NKX2-5 SPATA16 ADCY8 SCN8A NTMT1 PAX3 SACK1F NAXE PCK1 CLDN1 KCNG3 CISH PTPN21 ZMAT5 FADS1 EYA4 CPB1 OPN4 OTX2 PMP2 SMYD1 RNASE12 GCG LAMA4 GJC2 HOXD12 MGAT4C EPB41L4A KCNK2 WDR77 NKX1-2 IGSF21 MRPS11 GATB TMEM65 RHCG GPR39 LRRTM1 BAIAP2L2 DRD3 POLR3F MBNL1 AP3B1 TAGLN AGTR2 CPA6 DMXL1 CER1 KRR1 CRH BCL2L14 CLEC3A DRC11 FNIP1 SLIT3 XYLT2 RGS21 PYM1 KERA THSD4 NPY2R DPH1 GLT8D2 HPGDS ANKRD2 UBE2K SAG MTF2 BMP15 SLITRK6 HADHB RBM26 PTPRZ1 CIPC PROX1 TMEM35A IFNGR1 SCARB1 HMGCS2 ARX ALG8 RBPJL CSDC2 MT4 ALAS1 SIX6 APOH GFRAL MAP3K12 IBA57 SOX9 PRDM1 TBX5 VAX1 PANK1 TIMM50 LRIT1 SALL1 SLC46A1 PDSS1 CCR10 DESI1 ITPR2 CHUK CNTN6 APLN SCNN1A FABP1 ZIC3 KDM8 TDO2 ELK3 GABPA LTBP1 TENT5D ADAMTSL2 NKX2-1 AKAP10 TBC1D22B ADGRL4 CFTR NPFFR1 URM1 G6PC1 CALHM3 DNAJB12 KRT12 VSTM2A RBM15 TRIM55 ADGRB2 LRP2BP SIM1 ATP6V0D2 FKBP14 DPP10 INSYN1 C2orf76 DQX1 PNRC1 IFT88 CHRM2 TYRP1 RALB NTNG1 GRID2 SLC30A7 SDE2 CCR6 VGLL2 SLITRK1 HOXD10 WNT2 SMIM14 FYN TMEM161A LRRC20 COPG1 MSANTD2 SCRT1 TEPSIN LNPK ASPHD2 LCA5L ECPAS MAT1A AP2S1 SGK1 WDR72 FBXL7 COMMD4 LHX9 FABP4 ACACA TRIM29 GPR171 SMCHD1 TRPC4 APOA4 ICE2 TDRD5 PRADC1 TECRL PAX7 MGST1 COPS5 TMEM174 OPTC SUGP2 SLC16A4 TLL1 USH1C CCDC43 SERPINB5 FERMT1 SLC7A14 DTYMK TIMM10 KCTD4 TH ZMAT4 RCC2 CNOT2 LMX1B ST8SIA2 POLR2C KIZ LRRC43 SPON1 A4GNT EYA1 PCP4 ARID3C MINAR2 G6PC3 KLHL2 KCNJ3 FMNL2 DNAJC22 SLCO1C1 OTC SEMA3E PLPPR1 SLC5A7 SMIM18 PIK3C2G NTPCR LZTS1 AFF1 MEPE P4HB DENND5A FAM43B RILPL2 SLC7A2 ZDHHC17 GTF3C4 TBCD RFX6 GARNL3 LYPD1 ENTPD5 OLFM3 CCK IRX6 MC2R PDE9A PAX1 PDE1C CHURC1 GAS2L3 RAB2A MYF6 METAP1D FASTKD3 NMBR CNN1 ANO4 FAM162A FAM131B CD164L2 HOXD13 PMCH IL36R C8A PLD5 IMP4 SPO11 IRX4 BARHL2 PARP8 SPP1 NFRKB PIGB DLX5 TSN ARHGAP22 HAAO CGNL1 CCKAR NPVF PLSCR5 G6PC2 OGDHL TTC29 KMT2C CLDN10 LRRC15 AP5S1 AP5M1 HNF4G NEUROD6 CTSH PFDN1 ALX3 TMTC4 CDH7 APCDD1 SLC5A8 CYB5D2 INHBC GPR50 ASIC5 SYPL1 KPNB1 RRN3 REEP1 STRA6 CBLN2 MYADML2 HOXD3 CPLX4 HYLS1 PCDH10 ENPP4 ASB18 PAH TRAT1 SLC25A19 PARD3 OR51E2 URI1 NEK5 SMURF2 GABRA3 CXCR4 CNOT10 CA10 CLDN19 SEPTIN8 GABRA1 KCNH5 DOCK5 ETNPPL ADGRA1 MTNR1A NECTIN4 MYF5 ZNF692 GNAI3 CABP2 LAMB3 SPSB4 HOXC13 LMO1 TRAPPC11 STC2 SLK GABRA4 MED31 NXPH1 ADAMTS18 RGR TPD52L2 CLPS GSTT4 MYO1F MAGI3 PPP3CA PHOSPHO2 TFAP2D HOXC6 FNTA SYCN CCNF KDM5A ACP2 DMRT3 UPB1 RHNO1 TBC1D2B FGG FIBCD1 GABRB2 MSTN SP5 SNAP25 TM7SF3 LIPG DDX27 TEK PPP1R3D BMERB1 TMEM207 DPY19L3 TWSG1 GPR26 TST BRIP1 TAAR2 MARVELD3 SOST ITGB5 FOXN2 STARD4 HSPA9 HOXB5 SLC15A1 SAMD7 EDEM2 PDK3 ZNF507 SNW1 NAB2 RASSF9 SH3BGRL2 BRINP1 SPP2 TRPC4AP TMEM106B SH3PXD2B GRHL1 KCNJ5 FEV EML1 GTF2H5 CALHM1 POU2F3 AGAP1 CLDND1 NOP53 TFAP2B UFL1 CAP2 PARG FIBIN NOX4 LUC7L3 FAM217B ARID2 NIPA2 ZNF143 PHF3 GPR139 NGF NSF SCN10A CXCL12 CADM3 SLC5A12 SOX5 TMEM47 FSTL5 ATP13A1 AQP2 DPP6 EPC2 GJA5 WDR37 SEC14L1 OTP SPDYA FSCN1 CPSF7 GTPBP8 TLN1 NRG2 FUT9 CCR7 PRRX2 GRIN2C ONECUT1 PDZRN3 SLC17A9 OXSR1 NR0B1 CCDC28A LRCH2 CIMIP1 IRX5 IDNK FADS6 RBM5 PDCL NFKBIE GREB1L SIX4 TFAP2C FRRS1L SLC6A19 MAS1 UCK1 GKN2 ARFRP1 TBX18 CRELD2 LHX1 GUCA2B PRDM4 DERL1 GFPT2 TRPC7 REN SLC25A21 NUBPL TRAPPC3L PIERCE1 ERO1A RFX5 RASL11A MCMBP STK40 KDM2A MSH2 CAMK1 FERD3L RGS7BP MYOC ABCC8 FASTKD1 ADCY6 FTMT ABHD5 SLC27A6 NDNF PROK1 CSRNP3 AFAP1L1 CHAT YIPF6 KLHL27 MSGN1 CLEC16A PLA2G12B LRRFIP2 KLHL11 KMO PNPT1 TCEA2 PFKP SHKBP1 PRPSAP1 VGLL3 KCNRG B4GALT1 PTH TIE1 MATK TTI2 TBX22 CCDC134 ATP6V0A2 NDST4 HS3ST2 MMP27 CBLN4 NDUFS3 CHAC2 ITPA EMX2 TBPL1 ABCA4 CHGB SPHKAP ELMOD1 SST LAT2 CLRN2 F9 CD47 GABRD AKT2 FABP7 CAMKK1 CLVS2 MIX23 AQP4 ANKRD16 MAD2L1BP FAIM2 ISL1 PDE1A BMS1 WNT8A SLC6A15 INTS14 MMP16 WDR91 ISLR2 PHF14 IQGAP1 GDNF LDB1 ATP1B4 MYOD1 DENND1B CARTPT LRRC4C SCNN1G VSNL1 VCL LINGO1 FLRT2 BRINP3 PGLYRP2 CNGA1 MLXIP BEND3 TRIM23 HORMAD2 TPI1 DOCK10 ABCE1 GP2 PTHLH CEP85L TMEM255A WEE2 DOK5 CALCR ONECUT2 NXPH2 ASB4 HYKK SPINK4 KCNN2 ACTR5 PEX11G PRLH CDH10 KBTBD12 TCF21 USE1 SLC9A3 TOR2A SPAG9 SMARCAD1 LHX8 CDH11 TPPP STING1 MAN2A1 PIRT BICD1 GDA GDF6 KCNA4 NR3C1 AGPAT4 DLX1 FSHR ASZ1 TTLL4 TRAPPC12 BCL6 CLCN4 PIP4K2A GSDME HOXC9 CYTL1 SOD3 LRRTM4 NRXN3 NUDCD3 KCNA10 PRKD1 STK4 SLC7A10 MYOCD JPH1 GPR149 EXD2 CEBPZ OSTF1 LAMP1 GABRA5 FABP2 PPP1R21 MYO1C RBP3 LCLAT1 NPS TBL2 ENPP3 SCNN1B MLLT3 BMP5 PTPRQ RERG IP6K3 TRPM8 STOX2 RGS13 SATB1 NELFE LFNG ABCB11 PPP1R42 SYNPR SLC10A2 JMJD6 RGS4 RFC1 ACHE TNN TAC1 MYMK TYR IQGAP2 YWHAH FRYL UBR2 CP SLC25A17 SPTBN1 SCEL RASL10B LRTM2 EGFLAM ARL14 TCIM TNNI1 STARD8 TSPO DRGX TNMD PDLIM4 HHLA1 LRRC10B DIPK1A PDE12 POMT1 PPP1R1C IGF2BP1 BMAL2 C1QL2 TMEM50B F2R EIF5A2 DMBX1 LRRC38 POLR2E KLHL26 THSD1 SOX14 SORCS1 ARL13B KLHL10 SIPA1L1 OTUD7A POLH MC4R TCF15 VEGFC APIP SIX1 ABLIM3 PPIC LSAMP VPS37D MAP3K7 POU3F4 MIPEP VAT1L GK5 RAI14 GATA5 SLC9A2 SH3BP4 WFDC1 NDUFAB1 ROR2 PIK3C3 SLC39A12 TMEM61
